Source: Rummagene, which extracts columns of genes from supplementary tables. Genes are given as human symbols even where the study used another organism, and not in the table's order.

Genes (85): AFF1, APOLD1, ARHGEF7, ARID1B, ARPP21, ATP1B3, B4GALT1, BACH2, BANK1, BCL11A, BCL7A, BCOR, BTG1, CDCA7L, CDK6, CELF2, CHD2, CHST11, DGKD, ELF1, EMB, EPM2A, ERG, ESYT2, EVI2B, EZR, FLT3, FMNL3, FOXP1, GNAQ, GNAS, GREM1, H2BC5, IGF2BP2, IGF2BP3, IKZF1, IL7R, IRAG2, ITGA4, JMJD1C, KLRC4-KLRK1, KLRK1, KMT2E, LDLRAD4, LEF1, LRRFIP1, LRRK2, LYN, MBNL1, MEF2C, MEIS1, MYB, NGLY1, NR3C1, NT5C2, PAG1, PAN3, PAX5, PLAC8, PPP1R16B, PPP3CC, PROM1, PTGER4, RASGEF1B, RCC1, REEP3, REV3L, RHOH, RNASEH2B, RNF125, RNF220, RUNX1, RUNX2, SNX5, STK17B, SYK, TAGAP, TAPT1, TGFBR2, TNFAIP3, UBASH3B, YBX3, ZC3H12C, ZCCHC7, ZEB2
Column: mmc2.xls-MLL-AF4_Patient_Cells-Spreading_targets_gene_names_94_unique
Caption: (Figure 1C), we identified 4,427 peaks and a gene set of 2,597 unique genes (**Table S1**)  Table S1. MLL-FP Gene Target Lists, Related to Figures 1 and 4

Genes (251): ABHD17B, ADAM10, ADPRHL1, AFF1, AKAP13, AKAP7, AMD1, AMZ2, ANKRD13C, ANXA2R, APBB1IP, ARHGAP11B, ARHGDIB, ARID2, ARID5B, ARL6IP1, ARL6IP5, ARPC4, ARPC4-TTLL3, ARPP21, ARSG, ATP11B, BANK1, BBIP1, BIN2, BIRC3, BLOC1S5, BMI1, BORCS5, C9orf85, CALM2, CAMK2D, CBX5, CCL3, CCN2, CCNL1, CD109, CD200, CD38, CDKN1B, CDKN2C, CEP95, CLEC14A, CLEC2D, CLK1, CNOT6L, COMMD3, COMMD3-BMI1, CPEB2, CTC1, CUL3, CXCR4, DDX5, DIAPH1, DIPK1C, DIS3L, DMTF1, DNAJB14, DNAJB2, DNTT, DOCK8, DPYD, DPYSL2, DRC8, DUSP1, DUSP16, DYRK1A, EBF1, EEF1AKMT2, EEIG2, EMILIN2, EP300, ETS2, ETV6, EVI2A, FAIM, FBXL4, FBXO11, FOS, FOXP1, FTH1, GAB2, GAB3, GABPB1, GBGT1, GDI2, GNB4, GNG2, GPCPD1, GRK3, GSG1, GTF2A1, GUCY1A1, H2AZ1, H2BC12, H2BC21, H3-3A, H3-3B, H3C4, HENMT1, HHEX, HIPK3, HIVEP2, HLX, HMGB1, HMHB1, HNRNPA1, HNRNPU, HSPA8, HSPD1, HSPE1-MOB4, IER2, IER5, IFNLR1, IGFBP7, IKZF3, INTS6, IQCN, IRF2BP2, IRS2, JUND, JUP, KDM6A, KLF6, KLHL24, KLRC4, LAMP5, LDLRAD4, LONRF1, LRRC8C, MALT1, MAT2A, MBNL1, MED13L, MGME1, MLLT10, MND1, MRPS18B, MSL2, N4BP2, NAA16, NEK3, NFKB1, NFKBIA, NFKBIZ, NGLY1, NIPSNAP3B, NPY, NSMAF, OFD1, OGFRL1, OXSM, P4HA1, PABPC4, PARP15, PARP8, PELI2, PFAS, PIK3AP1, PLAC8, PLEKHO1, PMAIP1, POLG2, POMP, PPP1R10, PPP3R1, PRDM2, PRDX1, PRKCE, PROM1, PTMA, PTPRC, PURB, RAD17, RAP1B, RASD1, RASSF2, RCC1, RCC2, RCSD1, RESF1, RIC1, RNF103, RNF169, RPS12, RSBN1, RUNX2, SCMH1, SDE2, SEC24B, SENP6, SHOC2, SIAH2, SIPA1, SKIDA1, SKIL, SLC20A1, SLC35D1, SLC38A2, SLC39A10, SLC39A8, SLC44A2, SOCS2, SOX4, SPAG6, SPTBN1, SRSF3, STIM2, STK39, STT3B, STX10, SUPT3H, SYPL1, TADA3, TAF9, TAGAP, TCF12, TCL1A, THSD7A, TLE4, TM9SF3, TMSB10, TMSB4X, TMX4, TNFRSF14, TNPO1, TOP2B, TPT1, TRA2B, TRAF3IP2, TRANK1, TRAPPC2, TRIM13, TSC22D3, TUBA1A, UBA3, UBE2J1, UHRF2, UNK, WAPL, WASHC4, WBP4, WDR74, XBP1, YPEL1, ZBTB10, ZEB2, ZFP36L2, ZFYVE9, ZNF652, ZNRF2
Column: mmc2.xls-MLL-AF4_Patient_Cells-Non-spreading_targets_gene_names_302_unique
Caption: (Figure 1C), we identified 4,427 peaks and a gene set of 2,597 unique genes (**Table S1**)  Table S1. MLL-FP Gene Target Lists, Related to Figures 1 and 4

Genes (35): ADAMTS19, APOLD1, ARID2, CD69, CDK13, CLEC2A, CLEC2B, CPEB2, DACH1, DYNLT5, EMB, FAM169A, FOXP1, FRY, JMJD1C, MBNL1, MEF2C, MYB, MYO6, NPAS3, PARP8, PTPRK, RBMS1, REEP3, RNF220, RUNX2, SATB1, SENP6, SSPN, SUPT3H, SYDE2, TCF4, TRPS1, ZEB2, ZNF521
Column: mmc2.xls-ML2_-_MLL-AF6-Spreading_targets_gene_names_38_unique
Caption: (Figure 1C), we identified 4,427 peaks and a gene set of 2,597 unique genes (**Table S1**)  Table S1. MLL-FP Gene Target Lists, Related to Figures 1 and 4

Genes (42): ANO6, ANXA2R, BAZ2B, BHLHE41, BMI1, CDK6, CDKN1B, CDKN2C, CHSY3, COMMD3, COMMD3-BMI1, DHRS7, DLX5, DOCK8, EIF4E3, FAF1, FOXD4L1, FOXP1, GPR27, HOXA10, HOXA11, HOXA13, HOXA7, HOXA9, KLRF2, MCOLN2, MCOLN3, MLLT10, MMRN1, NSMAF, P2RY1, PCNX4, PLAC8, PROK2, SCAF11, SKIDA1, SLC35D1, TAPT1, TCF12, TMEM117, TWF1, ZEB2
Column: mmc2.xls-ML2_-_MLL-AF6-Non-spreading_targets_gene_names_65_unique
Caption: (Figure 1C), we identified 4,427 peaks and a gene set of 2,597 unique genes (**Table S1**)  Table S1. MLL-FP Gene Target Lists, Related to Figures 1 and 4

Genes (98): ADK, APOLD1, ARID1B, ARID2, ARPP21, ATP8B4, BAZ2B, BCL11A, BCL6, BCL7A, CALM1, CDK6, CELF2, COL19A1, CPEB2, DGKH, DUSP22, EBF1, EGLN1, FAABTP, FAM78A, FDFT1, FLT3, FOXP1, GNAQ, GOLGA8A, GPATCH11, GUCY1A1, HIPK3, HIVEP2, IDI1, IGF2BP2, IKZF1, IRAG2, JMJD1C, KLRC4-KLRK1, KLRK1, LAT2, LCP1, LGR5, LYN, MAP3K20, MAP3K5, MBNL1, MEF2C, MEIS1, MYO6, NDUFC1, NRIP1, PAX5, PCDH10, PCDH9, PDE4B, PDE4D, PDE4DIP, PHIP, PLEKHA2, PLEKHG3, PPP6R1, PTEN, QRSL1, RAB8B, RAG1, REEP3, RHOBTB3, RHOH, RNASEH2B, RNF125, RNF170, RNF220, RREB1, RUNX2, SAMSN1, SATB1, SCAF11, SENP6, SHISAL2A, SLC12A6, SMIM14, SPAG6, SPEN, SUPT3H, SYK, SYT1, TCF12, TCF4, TGFBR2, TM9SF2, TTBK2, TTC7A, UBASH3B, USP34, ZC3H12C, ZEB2, ZHX2, ZNF367, ZNF521, ZNF566
Column: mmc2.xls-KOPN-8_-_MLL-ENL-Spreading_targets_gene_names_108_unique
Caption: (Figure 1C), we identified 4,427 peaks and a gene set of 2,597 unique genes (**Table S1**)  Table S1. MLL-FP Gene Target Lists, Related to Figures 1 and 4

Genes (1236): AAK1, AASDH, AASDHPPT, ABCE1, ABHD15, ABL1, ABRAXAS1, ACAD11, ACBD6, ACSS1, ACTA2, ADAM10, ADAM17, ADAR, ADAT2, ADD3, ADGRF3, ADH5, ADIPOR2, ADK, ADPRM, AEBP2, AFF1, AFF3, AFG2A, AGL, AGO3, AGPAT5, AGPS, AIMP1, AK5, AKAP1, AKAP7, AKAP9, AKR1A1, AMMECR1, AMN1, ANAPC10, ANAPC5, ANGPT1, ANKHD1, ANKIB1, ANKRD12, ANKRD13C, ANKRD17, ANKRD26, ANKRD28, ANKRD40, ANKRD42, ANKRD46, ANKRD49, ANO6, ANP32A, ANP32E, ANXA2R, AP3B1, AP3M1, AP3S1, AP4E1, AP5M1, APAF1, APBB1IP, APC, APOL6, ARF6, ARFGEF1, ARFIP1, ARHGAP11A, ARHGAP11B, ARHGAP12, ARHGAP15, ARHGAP17, ARHGAP25, ARHGAP42, ARHGEF6, ARHGEF7, ARID4B, ARID5B, ARK2N, ARL1, ARL3, ARL6IP6, ARPP21, ARSK, ARV1, ASAH1, ASB3, ASH1L, ATAD1, ATAD5, ATF1, ATF6, ATG10, ATG12, ATL1, ATM, ATOSA, ATP10D, ATP11B, ATP1B3, ATP2C1, ATP5MG, ATP6V1A, ATP8A1, ATR, ATRNL1, ATXN7, AUTS2, AZI2, B2M, B3GALNT2, B4GALT1, B4GALT6, BACH2, BAG4, BANK1, BCAP29, BCAR3, BCAT1, BCL2, BICD1, BIRC2, BIRC6, BKGD, BLTP3A, BMI1, BMP2K, BRF2, BRIX1, BTBD7, BTG1, BTN3A2, BTN3A3, BZW1, C10orf67, C11orf71, C12orf75, C17orf58, C17orf67, C17orf75, C18orf21, C2CD2, C2CD5, C2orf69, C4orf33, C5orf22, C5orf34, C9orf40, CAAP1, CAD, CAGE1, CAMK2D, CAMSAP2, CAND1, CAPRIN1, CAPZA1, CARD16, CASP1, CASP7, CASP8, CASP8AP2, CAT, CBR3, CCDC138, CCDC141, CCDC186, CCDC69, CCDC88A, CCM2, CCN2, CCND3, CCNE2, CCNL1, CCNT2, CCPG1, CCT6A, CCT8, CD274, CD38, CD48, CD58, CD6, CD70, CD84, CDC123, CDC40, CDC42EP3, CDC42SE2, CDC50A, CDCA2, CDK14, CDK5RAP1, CDKN1B, CDKN2A, CDKN2C, CEBPZ, CELF1, CENPC, CEP120, CEP170, CEP78, CEP83, CEPT1, CERT1, CFAP61, CFLAR, CGAS, CH25H, CHD1L, CHD2, CHPT1, CHST15, CISD1, CISD2, CITED2, CKLF, CLASP1, CLASP2, CLCN3, CLEC2D, CLIP1, CMTM7, CNOT2, CNOT6L, COA1, COA6, COIL, COMMD3, COMMD3-BMI1, COPA, COPB1, CPEB3, CPSF2, CPSF3, CPSF6, CRB1, CREBL2, CRIPT, CRNKL1, CRTC3, CRYBG3, CSE1L, CSNK1A1, CSNK1G3, CSTF3, CTBS, CTCF, CTDSPL2, CUL1, CXCR4, CYTIP, DAAM1, DAP3, DBF4, DCAF13, DCAF16, DCAF6, DCLRE1A, DCLRE1B, DCPH1, DDHD1, DDX24, DDX46, DDX60, DDX60L, DECR1, DEGS1, DEK, DENND1B, DENND4A, DGKE, DGKH, DGLUCY, DHX29, DIPK1A, DIPK2A, DIS3L, DMTF1, DNAAF10, DNAJB4, DNAJB9, DNAJC1, DNAJC19, DNAJC2, DNAJC27, DNAJC9, DOCK7, DOCK8, DONSON, DPH5, DPY19L4, DPYSL2, DR1, DRAM2, DRG2, DROSHA, DSE, DTWD1, DTX3L, DUSP6, DYNC1I2, DYRK1A, E2F7, EAF2, ECHDC1, EEA1, EEF1AKMT2, EFCAB7, EFNB2, EIF3J, ELAC1, ELMO1, ELP4, EMB, EMC7, EP300, EPC1, ERAP1, ERAP2, ERBIN, ERC1, ERCC6L2, ERLEC1, ERMP1, ERP44, ESCO2, ESF1, ETS1, ETV5, ETV6, EVI2B, EVL, EXOC5, FAF1, FAIM, FAM111A, FAM114A2, FAM117B, FAM120A, FAM120AOS, FAM133B, FAM177A1, FAM227B, FAM47E, FANCL, FANCM, FBXL3, FBXL5, FBXO11, FBXO22, FBXO30, FBXO34, FBXO36, FBXO5, FBXO8, FBXW11, FBXW7, FCHSD2, FERRY3, FGFBP3, FGFR1OP2, FILIP1L, FKBP3, FKBP7, FNDC3A, FNTA, FOXO1, FOXP1, FRMD4B, FSAF1, FUT8, FYTTD1, FZD3, G2E3, G3BP1, G3BP2, GAB1, GAB2, GABPB1, GABPB2, GALC, GALK2, GALNT2, GALNT7, GANC, GBP4, GEN1, GGPS1, GIN1, GINS1, GINS3, GLDC, GLMN, GNA13, GNAI1, GNB4, GNG5, GNPAT, GOLGA4, GOLGA8B, GOLM2, GOLPH3, GON4L, GPBP1, GPR150, GPR65, GPX7, GSK3B, GTF2H5, GTF2I, GUCY1B1, GXYLT1, H2AJ, H2BC12, H3-3A, HAAO, HADH, HADHA, HADHB, HAPSTR1, HDAC9, HDIP1, HEATR5B, HECTD1, HENMT1, HEXA, HHEX, HIF1A, HINT1, HLX, HMGA2, HMGB1, HMGB2, HMGCR, HMMR, HNRNPA1L2, HNRNPA3, HNRNPD, HNRNPF, HNRNPR, HNRNPU, HOOK3, HOPX, HOXA10, HOXA11, HOXA5, HOXA6, HOXA7, HOXA9, HP1BP3, HPS4, HS2ST1, HSD17B11, HSDL2, HSPD1, HSPE1-MOB4, HVCN1, HYLS1, IARS1, ICE2, ID2, IDE, IFIT5, IFITM1, IFNAR1, IFNGR1, IFT122, IFT56, IFT57, IKBIP, IKZF2, IL10RB, IL12RB2, IL15RA, IL16, IL17D, IL7R, IMMP1L, INAVA, INO80D, INPP5D, INTS13, INTS14, INTS6, INVS, IPMK, IQCB1, IRAK1BP1, IRF2, IRF2BP2, IRF4, IST1, ITGB1BP1, ITGB3BP, ITM2B, ITPKB, ITPR2, ITPRIPL1, ITSN2, JAK2, JARID2, JKAMP, KARS1, KAT2B, KATNAL1, KBTBD3, KCMF1, KCNQ5, KCTD20, KCTD9, KDM1A, KDM6A, KHDC1, KIAA0825, KIAA1586, KIAA1958, KIF11, KIF18A, KIF20B, KLHDC1, KLHL2, KLHL20, KLHL27, KLHL28, KLHL6, KLHL7, KLLN, KLRC4, KMT2E, KNTC1, KPNA5, KRIT1, KRR1, L3HYPDH, L3MBTL3, LAIR1, LATS1, LBR, LDHB, LDLR, LDLRAD4, LEF1, LEMD3, LEO1, LEPROTL1, LIMS1, LIN54, LIN9, LIX1L, LMBRD2, LMNB1, LMO2, LNP1, LNPEP, LOC728743, LONP2, LPAR5, LRBA, LRCH1, LRR1, LRRC27, LRRC34, LRRC40, LRRC8C, LRRC8D, LRRK1, LSM1, LSM14A, LSM6, LTA, MACROH2A1, MAD2L1, MAD2L1BP, MAML2, MAN1A2, MANBA, MANEA, MAP1LC3B2, MAP3K1, MAP4K5, MAP7, MAPK1IP1L, MAPRE2, MASTL, MAT2B, MBD4, MBD5, MBLAC2, MBNL1, MBNL3, MCFD2, MCL1, MCMBP, MCUB, ME2, MED13, MED23, MEMO1, METAP2, METTL15, METTL2A, METTL4, MFAP1, MFAP3, MGAT2, MGAT4A, MGST2, MIA2, MIDEAS, MIER1, MLLT10, MME, MNAT1, MND1, MOB4, MPC1, MPC2, MPHOSPH9, MPZL1, MRE11, MRPL13, MRPL39, MRPL57, MRPS16, MRRF, MSL2, MTBP, MTDH, MTFR1L, MTHFD1, MTIF2, MTMR2, MTO1, MTREX, MTRF1L, MTRFR, MYB, MYBL1, MYCBP2, MYL12B, N4BP2, NAA15, NAA50, NAPEPLD, NBPF12, NCAPG, NCK1, NCOA3, NCOR1, NCSTN, NDC80, NDUFAF1, NDUFAF7, NDUFB1, NECAP1, NEK7, NEMF, NFAT5, NFE2L2, NFKB1, NFKBIZ, NFS1, NFU1, NGLY1, NHLRC2, NHLRC3, NHSL1, NIN, NIPA1, NIPBL, NLN, NMI, NMRK1, NNT, NOG, NPAT, NPY, NREP, NRROS, NSL1, NSMAF, NSMCE3, NT5E, NUCB2, NUDCD2, NUDT15, NUDT5, NUDT6, NUDT9, NUSAP1, NVL, OAS3, OCIAD1, OIP5, ORC2, ORC3, ORC4, ORC6, ORMDL1, OSBPL8, OSGIN2, OSR2, OSTF1, OTUD4, OXCT1, OXSM, PAICS, PALM2AKAP2, PAM, PAN3, PAPOLA, PARP14, PARP15, PARP8, PARP9, PAXBP1, PBK, PCDH10, PCDHGC3, PCGF5, PCMTD1, PCNX4, PDCD11, PDE12, PDE7A, PDS5A, PECR, PELI2, PENK, PEX13, PEX2, PEX3, PFKM, PGBD4, PGM1, PHF10, PHF11, PHF19, PHLDA1, PHLDB2, PHLPP1, PHTF1, PHTF2, PIAS2, PIERCE2, PIGB, PIGF, PIGK, PIGL, PIGN, PIGP, PIGY, PIK3CD, PIK3CG, PIK3R1, PITPNC1, PKN2, PLAC8, PLAU, PLEKHA3, PLEKHO1, PLK4, PMS1, PNO1, PNRC1, POLE2, POLH, POLK, POLR3G, POMP, PPAT, PPFIBP1, PPHLN1, PPIP5K2, PPM1K, PPP1CB, PPP1R12A, PPP1R8, PPP2R5A, PPP3CA, PPP3CC, PPP3R1, PPP4R1, PRDM2, PRDX1, PRKAA1, PRKCE, PRKCH, PROSER1, PRP4K, PRPF40A, PRR11, PSD3, PSIP1, PSMA1, PSMA6, PSMB1, PSMB8, PSMB9, PSMC2, PSMD14, PSPH, PTCH1, PTGER2, PTGR3, PTPN12, PTPN22, PTPRC, PTPRR, PUDP, PUS10, PUS7, PXK, PXT1, QSER1, RAB10, RAB1A, RAB30, RAB33B, RAD1, RAD51, RAD51AP1, RAG2, RALBP1, RANBP9, RAP1B, RAP1GDS1, RAP2A, RAPGEF6, RARS2, RASA1, RASSF3, RB1CC1, RBBP4, RBBP8, RBM25, RBM26, RBM34, RBM43, RBM7, RCBTB1, RCBTB2, RCOR3, RCSD1, RDX, REEP5, RELCH, RESF1, REV3L, RFC4, RFESD, RFTN1, RFX3, RFX7, RGS1, RICTOR, RIF1, RIGI, RIN3, RIOK1, RIOX2, RIPK2, RIPOR2, RMND1, RNF111, RNF135, RNF139, RNF144B, RNF145, RNF19A, RNF34, RNF4, RNF7, RNFT1, RO60, ROCK1, ROMO1, ROR1, RPAP2, RPL15, RPL30, RPL36AL, RPRD1A, RPRD2, RPS27L, RPS6KB1, RRM2B, RSBN1, RSBN1L, RSL24D1, RSRC1, RSRC2, RTF1, RTN4, RTN4IP1, RUBCN, RUBCNL, RUFY3, RUNX1, RUNX2, RWDD1, RWDD4, RYBP, S1PR1, SAMD4A, SAP18, SAP30, SASS6, SAV1, SCARB2, SCCPDH, SCLT1, SCML4, SCO1, SDCBP, SDCCAG8, SEC11A, SEC31A, SELENOI, SEMA6D, SENP1, SERAC1, SERBP1, SERTAD2, SESN1, SETD2, SETD7, SF3B1, SFI1, SFXN2, SGK3, SGMS1, SGPP1, SGTB, SH3GLB1, SIAH2, SIDT1, SIRT1, SKA2, SKA3, SKIC3, SKIDA1, SKP2, SLAIN1, SLC12A2, SLC12A6, SLC16A1, SLC16A7, SLC1A4, SLC20A2, SLC25A40, SLC30A6, SLC34A2, SLC35A3, SLC35F5, SLC38A1, SLC39A8, SLC44A1, SLC4A1AP, SLC71A1, SLC9A7, SLC9B2, SLF1, SLFN11, SLTM, SMAP2, SMARCA2, SMARCA5, SMARCC1, SMARCE1, SMC4, SMC5, SMC6, SMIM13, SMIM15, SMIM19, SNAP23, SNRNP27, SNTB1, SNUPN, SNURF, SNX13, SNX14, SNX30, SNX9, SOCS4, SOS1, SOS2, SOX4, SOX5, SP100, SPEF2, SPG11, SPN, SPRED1, SPRED2, SPRY1, SPRY2, SPRY4, SPTBN1, SREK1, SREK1IP1, SRP72, SRSF11, SRSF3, SSBP2, ST13, ST7L, ST8SIA4, ST8SIA5, STAG1, STAG2, STAM, STAM2, STAMBPL1, STARD4, STAU2, STIM1, STIM2, STK39, STT3B, STXBP5, SUCLG1, SUGT1, SUV39H2, SUZ12, SYK, SYNJ2BP-COX16, TACO1, TAF1D, TAMM41, TAP1, TAP2, TAPBPL, TAPT1, TASL, TATDN3, TAX1BP1, TBC1D20, TBC1D5, TBCK, TBK1, TBP, TCF3, TCF4, TCHP, TCL1A, TCP11L1, TEC, TEFM, TEP1, TERF2IP, TGIF1, TGS1, THAP2, THAP5, THOC7, TIGD4, TK2, TLE1, TLE4, TLK1, TLR1, TLR10, TM7SF3, TM9SF3, TMEM117, TMEM123, TMEM131L, TMEM167A, TMEM167B, TMEM169, TMEM217, TMEM220, TMEM230, TMEM267, TMEM268, TMEM60, TMEM68, TMEM70, TMEM87A, TMSB4X, TNFAIP8, TNKS2, TOB1, TOGARAM1, TOMM20, TOMM5, TOMM70, TOP2B, TOPORS, TOR1AIP1, TP53BP2, TPD52, TRAF3IP2, TRAF5, TRAPPC11, TRAPPC13, TRAPPC6B, TRAPPC8, TRIM13, TRIM23, TRIM25, TRIM33, TRIM37, TRIM9, TRIO, TRIP11, TRIP12, TRMT11, TRMT13, TRPM7, TSEN15, TSHZ1, TSLIG1, TSPYL1, TTC13, TTC3, TTC32, TTC39C, TTC9, TUBA8, TUBD1, TUT4, TWF1, TYW1B, TYW5, TZMP1, UBA5, UBE2D3, UBE2J1, UBE2K, UBR1, UBXN2A, UBXN7, UCHL5, UEVLD, UGCG, UNC79, UPF3A, UQCRC1, USP15, USP18, USP24, USP25, USP32, USP38, USP4, USP6NL, USPL1, UTP3, VAT1L, VAV3, VCPIP1, VGLL4, VPS13B, VPS13C, VPS35, VPS36, VPS54, VRK2, VWA8, WAC, WASF1, WASL, WBP4, WDFY4, WDHD1, WDR33, WDR5B, WDR76, WDSUB1, WIPF1, WLS, WNK1, XPNPEP3, XPO5, XRCC4, YAE1, YAF2, YBX3, YME1L1, YY1AP1, ZBED11, ZBED5, ZBTB1, ZBTB2, ZBTB21, ZBTB25, ZC3H12D, ZC3H13, ZC3HAV1, ZCCHC3, ZCCHC9, ZCRB1, ZEB1, ZEB2, ZFC3H1, ZFP36L1, ZFP36L2, ZFP69B, ZFP82, ZFYVE9, ZKSCAN8, ZMPSTE24, ZMYM5, ZMYND11, ZNF107, ZNF114, ZNF174, ZNF260, ZNF410, ZNF420, ZNF431, ZNF496, ZNF540, ZNF569, ZNF570, ZNF571, ZNF592, ZNF607, ZNF614, ZNF625, ZNF639, ZNF649, ZNF688, ZNF695, ZNF708, ZNF85, ZNF92, ZNF93, ZRSR2, ZSCAN30, ZSCAN32, ZSCAN9, ZSWIM6
Column: mmc2.xls-KOPN-8_-_MLL-ENL-Non-spreading_targets_gene_names_1358_unique
Caption: (Figure 1C), we identified 4,427 peaks and a gene set of 2,597 unique genes (**Table S1**)  Table S1. MLL-FP Gene Target Lists, Related to Figures 1 and 4

Genes (150): ABHD3, ADAM10, ADCY9, ADGRL2, AGPS, AHCTF1, AIG1, AMD1, AR, ARID1B, ARID2, ATP5F1A, BAZ1A, BCL11A, BLVRA, CA2, CAPN2, CDC50A, CDK13, CDK19, CDK6, CEP170, CHD2, CHSY1, CISD2, CMTM7, CNST, COL12A1, CPEB2, CPSF6, CSMD3, DGKH, DIPK2A, DOCK8, DR1, DRC8, DYNLT5, ECHDC1, ELF1, ESYT2, FAM78A, FAR2, FBXO11, FLT3, FOXN3, FOXP1, FOXP2, GFI1, GNAQ, GPATCH11, HERPUD2, IGF2BP2, IL12RB2, IRAK3, IRS2, JMJD1C, KLF3, LHX9, LMO4, LRRC8C, LYN, LYST, MAP2K5, MAP3K1, MAP3K5, MBNL1, MCOLN2, MED13L, MEF2C, MIER1, MLLT10, MYB, NCOA2, NDUFC1, NEK7, NIN, NIPBL, NOTCH2, NRDC, PANX1, PAX5, PBX3, PCNX2, PDE7A, PHIP, PHLPP1, PLAC8, POMK, PSMA1, PSMA6, PTCH1, QKI, QPRT, RAB2A, RABGAP1L, RCSD1, REEP3, REPS1, RGPD2, RNASEH2B, RREB1, RSRC1, RUNX2, SAMD13, SATB1, SATB2, SCAF11, SENP6, SERTAD2, SHOX2, SIMC1, SLC22A15, SLC44A1, SLITRK5, SMARCA2, SMC4, SMCO4, SOCS6, STK10, STK17B, STXBP5, SYNCRIP, TBR1, TBX15, TCF12, TEC, TENT5A, TLE1, TNFAIP3, TNPO1, TNRC18, TP53BP2, TRHDE, TUBGCP3, TUT4, UBP1, UHRF2, UQCRH, USP25, VAV3, VGLL2, WDR27, WNK1, ZBED11, ZBTB18, ZC3H7B, ZC3HAV1, ZEB2, ZNF516, ZNF521
Column: mmc2.xls-THP-1_-_MLL-AF9-Spreading_targets_gene_names_163_unique
Caption: (Figure 1C), we identified 4,427 peaks and a gene set of 2,597 unique genes (**Table S1**)  Table S1. MLL-FP Gene Target Lists, Related to Figures 1 and 4

Genes (1724): AASDHPPT, ABCA5, ABCB10, ABCC4, ABCD3, ABHD12, ABHD18, ABL1, ABTB2, ACAT1, ACBD6, ACER2, ADA, ADAM22, ADAMTS15, ADAMTS19, ADAMTS2, ADAMTS3, ADAMTS5, ADAR, ADAT2, ADGRA2, ADGRA3, ADGRB3, ADGRF3, ADGRG5, ADGRG6, ADH5, ADIPOR2, ADRB1, ADRB2, AEBP2, AFF1, AFF3, AGA, AGL, AHI1, AIDA, AK4, AK5, AKAP11, AKAP7, AKAP9, ALDH1L2, ALKAL1, ALX1, AMIGO2, AMMECR1, AMOTL1, AMPD3, ANKIB1, ANKRD12, ANKRD17, ANKRD18A, ANKRD44, ANKRD46, ANKRD50, ANO6, ANP32E, ANXA2R, ANXA4, AOAH, AP1S3, AP3B1, AP4B1, AP4E1, AP5M1, APC, API5, APLP2, APOLD1, APPL1, ARAP2, ARFGEF1, ARHGAP11A, ARHGAP11B, ARHGAP15, ARHGAP25, ARHGAP26, ARHGAP31, ARHGEF17, ARID4B, ARL1, ARL13B, ARV1, ASB3, ASCC3, ASH1L, ASH2L, ASPH, ATF7IP2, ATG4B, ATIC, ATOH8, ATP10A, ATP10D, ATP11B, ATP1B1, ATP23, ATP2C1, ATP5F1A, ATP6V1A, ATP6V1H, ATP7A, ATP8B1, ATR, ATXN2, AUNIP, AZIN1, B3GALNT1, B3GALNT2, B3GALT4, B3GLCT, B3GNT2, B4GALT1, B4GALT6, BAALC, BACH1, BACH2, BAG2, BAG4, BAHCC1, BANK1, BARD1, BARX1, BASP1, BAZ2B, BCAR3, BCAS4, BCAT1, BCL2, BCL2L11, BCL7A, BEND3, BEND6, BHLHE22, BHLHE40, BHLHE41, BICD1, BIK, BIRC2, BIRC6, BMAL2, BMI1, BMP2, BMP2K, BMP4, BMP8A, BMPER, BMPR2, BOC, BPNT2, BST1, BTAF1, BTG1, BTG3, C11orf87, C17orf67, C18orf32, C1orf162, C1orf21, C1orf53, C2CD4A, C2CD5, C2orf69, C3orf62, C3orf80, C4orf33, C5orf63, C6orf120, CA3, CA8, CAB39, CADM2, CAMK2D, CAMK4, CAMSAP1, CASP3, CASP8, CAT, CATSPERE, CAV1, CBFB, CBX1, CCDC112, CCDC126, CCDC138, CCDC170, CCDC18, CCDC25, CCDC47, CCDC83, CCDC85A, CCN2, CCNE2, CCNO, CCPG1, CCSAP, CD1D, CD244, CD274, CD2AP, CD302, CD44, CD46, CD47, CD58, CDC37L1, CDC40, CDC42EP3, CDC42SE1, CDC42SE2, CDC73, CDCA2, CDCA7, CDH2, CDK8, CDKN1B, CDKN2AIP, CDKN2C, CDPF1, CDYL2, CEBPA, CEBPD, CENPL, CENPN, CEP112, CEP295, CEP350, CEP43, CEP57L1, CEP76, CEP78, CEP83, CEPT1, CERKL, CERS6, CFL2, CFLAR, CGAS, CGGBP1, CHD1L, CHORDC1, CHPT1, CHST11, CHSY3, CIBAR1, CIDEB, CILK1, CIRSR, CITED2, CKAP2, CLASP2, CLCC1, CLDN23, CLNS1A, CLOCK, CLYBL, CMPK1, CMPK2, CMTM8, CMYA5, CNIH3, CNKSR3, CNN3, CNOT2, CNOT6L, CNOT7, CNR1, CNTLN, CNTN5, CNTNAP3, COA1, COA6, COG2, COL24A1, COLGALT2, COMMD1, COMMD10, COMMD3, COMMD3-BMI1, COMMD5, COP1, COPB1, COQ8A, COX7A2, COXFA4, CPD, CPLANE1, CPM, CPNE8, CPOX, CPQ, CPSF2, CPSF3, CPVL, CRB1, CREB1, CRISPLD1, CRKL, CRPPA, CRTAP, CRYBG3, CTHRC1, CTNNB1, CTR9, CTTNBP2, CUL1, CXCL1, CXCR4, CXXC5, CYP7B1, CYRIB, DACH1, DAP3, DBF4, DBX2, DCAF10, DCAF12L1, DCAF12L2, DCAF16, DCAF5, DCAF6, DCAF7, DCBLD1, DCBLD2, DCK, DCLRE1B, DCPH1, DDHD2, DDX24, DDX42, DDX59, DDX60, DDX60L, DECR1, DEF6, DEGS1, DENND1B, DENND2C, DENND4A, DENND4C, DEPDC1, DEPDC1B, DERL1, DESI2, DGKE, DGKH, DGKZ, DHRS4L2, DHRS7, DHRS9, DHX29, DIS3, DIS3L, DISC1, DMRT2, DMRT3, DMRTA2, DMXL1, DMXL2, DNAH14, DNAH8, DNAI4, DNAJB14, DNAJB9, DNAJC2, DNAJC3, DNM3, DNTTIP2, DOCK2, DOCK5, DOCK7, DOCK8, DOP1A, DPH5, DPY19L4, DPYD, DPYSL2, DRAM2, DSC3, DSCC1, DSE, DST, DTL, DTNA, DTWD1, DTX3L, DUSP26, DUSP4, DUSP6, DUT, DYNLT2, DYRK1A, DZIP1, E2F5, E2F7, EBAG9, EBF2, EBF3, ECHDC2, EDARADD, EDEM1, EEFSEC, EEIG2, EFCAB14, EFCAB5, EFNA5, EFR3A, EHBP1, EHHADH, EIF1B, EIF2AK2, EIF4E, EIF4E3, EIF5A2, EIF5B, ELF2, ELMO1, EMB, EML5, ENAH, ENDOD1, ENPP4, EP300, EPAS1, EPDR1, EPHX1, EPSTI1, ERBIN, ERCC6L2, ERLEC1, ERMARD, ERMP1, ERN1, ERO1A, ERP44, ESCO2, ESYT3, ETNK1, ETS1, EXOC5, EXOC8, EXOSC6, EXOSC7, EXTL2, EZH2, EZR, F2R, F3, F5, FAF1, FAIM, FAM110B, FAM111A, FAM120A, FAM124B, FAM151B, FAM162B, FAM163A, FAM171B, FAM174B, FAM177A1, FAM181B, FAM199X, FAM20B, FAM221A, FAM227B, FAM228B, FAM229B, FAM3C, FAM47E, FANCL, FANCM, FAT1, FBN2, FBXL5, FBXO10, FBXO30, FBXO36, FBXO4, FBXO43, FBXO45, FBXO9, FBXW7, FCHO2, FCHSD2, FDFT1, FDX1, FGD6, FGFR1OP2, FGGY, FILIP1L, FIP1L1, FKBP3, FKBP9, FKTN, FLI1, FLVCR1, FMO5, FNBP1, FNBP1L, FNDC3A, FNDC3B, FNIP1, FOSL2, FOXD1, FOXL2, FOXL2NB, FOXN2, FOXN3, FOXO1, FOXO3, FOXP1, FRAS1, FRG1, FRMD3, FRMD4B, FRY, FSAF1, FSD1L, FUBP1, FUCA2, FUT4, FUT8, FZD1, FZD2, FZD3, FZD6, FZD7, G0S2, G3BP1, GAB1, GAB2, GABRA4, GALK2, GALNT7, GALNTL6, GAS2L3, GBE1, GCFC2, GCLC, GCLM, GCN1, GEM, GEN1, GFI1, GFPT1, GGH, GGPS1, GIMAP1-GIMAP5, GIMAP8, GJA3, GK5, GLB1, GLIS3, GLMN, GLRB, GLRX2, GLS, GLUL, GLYR1, GMFB, GNAI1, GNAI3, GNAS, GNB4, GNB5, GNG5, GNPAT, GOLIM4, GOLM2, GOLPH3, GON7, GPBP1, GPC4, GPC5, GPD2, GPR150, GPR183, GPR27, GPR63, GPR85, GPRIN3, GPSM2, GPX7, GRB10, GRSF1, GSK3B, GSR, GSTK1, GSTM4, GTF2H5, GTF2I, GTPBP10, GXYLT1, GYPC, H3-3A, HAAO, HACD4, HADH, HAUS1, HBEGF, HCFC2, HDAC2, HDAC9, HDIP1, HEATR5B, HEBP2, HECTD1, HECTD4, HENMT1, HERC3, HEXA, HEXIM2, HEYL, HFM1, HGSNAT, HHAT, HINT1, HIPK3, HIVEP2, HLX, HMCN1, HMGB2, HMGN3, HMMR, HNRNPR, HNRNPU, HOMER1, HOOK3, HOXA10, HOXA11, HOXA13, HOXA5, HOXA6, HOXA7, HOXA9, HP1BP3, HPDL, HPF1, HS6ST3, HSD17B11, HSD17B4, HSDL2, HSF2, HSPA4L, HTATIP2, HTR2C, HYI, HYLS1, IBTK, ICA1, IFIH1, IFNAR1, IFT25, IFT56, IFT74, IFT88, IGFBP7, IKZF1, IKZF2, IKZF3, IL10RA, IL18, IL1B, IL1RN, IL6ST, IMPA2, INPP4B, INPP5D, INTS13, INTS15, INTS6, INTS7, INVS, IRAK1BP1, IRF2, IRF2BP2, IRS1, IRX3, IRX5, ISOC1, ITFG1, ITGA2, ITGA4, ITGAV, ITGB1BP1, ITGB5, ITGB8, ITPKB, ITPR1, ITPR2, ITSN2, JAK2, JDP2, KANSL1, KAT2B, KATNAL1, KBTBD3, KBTBD6, KCMF1, KCND2, KCNK2, KCNN2, KCNQ3, KCNQ5, KCTD12, KCTD3, KCTD8, KCTD9, KDM1A, KDM3A, KDM5B, KDSR, KHDC1, KHDRBS2, KIAA1586, KIAA1958, KIF18A, KIF21A, KIF26B, KIF2A, KIT, KITLG, KLF4, KLF5, KLHDC1, KLHDC2, KLHL2, KLHL20, KLHL28, KLHL42, KLLN, KMT2C, KPNA4, KPNA5, KRAS, KRCC1, KRIT1, KTN1, L3MBTL3, LACC1, LAMA3, LANCL1, LARP1B, LATS1, LATS2, LBR, LCA5, LDHB, LDLRAD4, LEMD3, LEPROTL1, LETM2, LGALS8, LHX2, LHX9, LIN54, LIN7A, LIN9, LMNB1, LMO2, LNP1, LNPEP, LOX, LPAR1, LPGAT1, LPIN1, LRCH1, LRFN5, LRIG1, LRIG3, LRP12, LRR1, LRRC1, LRRC41, LRRC58, LRRC8B, LRRC8D, LRRFIP2, LRRK1, LRRK2, LSM1, LTB4R, LYPLAL1, LYSMD3, MACROH2A1, MAD2L1, MAFB, MAGI2, MAGI3, MAML1, MAN1A1, MAN1A2, MAN2A1, MANBA, MANEA, MAP1LC3B2, MAP2K1, MAP2K5, MAP3K20, MAP3K4, MAP4K3, MAP7, MAPK1, MAPRE2, MARCKS, MARS2, MAT2B, MATN2, MATR3, MB21D2, MBNL1, MBP, MCFD2, MCM4, MCM9, MCOLN3, MCTP1, MDGA1, MDGA2, ME1, ME3, MED13, MED14, MEOX2, METAP1, METTL15, METTL21A, METTL24, METTL5, MFSD8, MGA, MGAT4A, MGST1, MGST2, MIA2, MIB1, MICAL1, MIDEAS, MIGA1, MIMS1, MINDY2, MIOS, MKLN1, MKRN2, MLLT11, MLNR, MMP16, MMS22L, MNAT1, MOB1A, MOB1B, MOB4, MON2, MOXD1, MPC1, MPC2, MPHOSPH8, MPLKIP, MPPE1, MRPL44, MRPL57, MRPL9, MRPS35, MRTFA, MSL2, MSRA, MSRB3, MTERF3, MTF2, MTHFD2L, MTHFS, MTMR10, MTREX, MTRF1L, MVB12B, MYBL1, MYC, MYCBP2, MYO6, N4BP2, NAA16, NAA50, NAAA, NAB1, NAE1, NAP1L1, NBPF1, NBPF11, NBPF12, NCALD, NCAM2, NCAPG, NCK1, NCOA3, NCOA7, NDE1, NDFIP1, NDUFAF1, NDUFAF6, NDUFB1, NEDD4, NEGR1, NEK9, NEMP2, NENF, NEUROG1, NEXMIF, NFAT5, NFE2, NFIC, NFKB1, NFKBIA, NFKBIZ, NID1, NIPA1, NIPAL2, NIPSNAP3B, NKAIN1, NKAIN2, NKX2-4, NKX3-2, NKX6-1, NLGN4Y, NNT, NOD1, NOG, NOS1AP, NPL, NPY5R, NR1D2, NR2F1, NR3C1, NR4A2, NR5A2, NREP, NRF1, NRIP1, NRP2, NRROS, NSD3, NSL1, NSMAF, NT5C1A, NT5DC1, NTNG1, NUDCD2, NUDT19, NUDT3, NUDT4B, NUDT6, NUDT9, NUP43, NVL, NXPE3, OGFRL1, OLA1, OLFML2B, OLIG1, ORC3, ORMDL1, OSBPL1A, OSBPL8, OSBPL9, OSGIN2, OSR2, OSTM1, OTUD4, OTULIN, OTULINL, OTX1, OXCT1, OXR1, P2RY1, P2RY2, PACC1, PAG1, PAIP1, PALLD, PALM2AKAP2, PAM, PAQR8, PAQR9, PARM1, PARP14, PARP15, PARP8, PARP9, PCCA, PCDH7, PCDHAC2, PCDHB2, PCDHGA11, PCDHGB4, PCDHGC3, PCMT1, PCMTD1, PDCD1LG2, PDE11A, PDE3B, PDE4D, PDE5A, PDE7B, PDGFC, PDGFD, PDGFRL, PDIA5, PDLIM5, PDP1, PDS5B, PDSS2, PECAM1, PECR, PERP, PEX2, PEX3, PFN2, PFN4, PGAP4, PGD, PGGT1B, PGM1, PGM3, PHACTR2, PHF10, PHKB, PHLDA1, PHTF1, PHTF2, PIAS2, PIBF1, PIGB, PIGC, PIGK, PIGN, PIGY, PIK3CA, PIK3CD, PIK3R1, PIP4P2, PITPNC1, PJA2, PKD2L2, PKIB, PKN2, PLAAT5, PLAC8, PLAGL1, PLCL2, PLEKHG1, PLEKHG3, PLEKHM3, PLIN2, PLK4, PLOD1, PLPP5, PLSCR4, PLXNC1, PM20D2, PMS1, PNMA2, PNRC1, POFUT3, POLE2, POLG2, POLH, POLQ, POLR3C, POMP, POPDC1, POPDC3, POU4F2, PPA2, PPFIA2, PPHLN1, PPIC, PPM1H, PPM1L, PPP1R36, PPP1R3G, PPP1R9B, PPP2R5A, PPP2R5E, PPP3CA, PPP3CC, PPP3R1, PPP4R1, PPTC7, PRC1, PRDM1, PRDM2, PRDM5, PRDX4, PRDX6, PRELID2, PREP, PREX1, PRICKLE1, PRIMPOL, PRKAA1, PRKACB, PRKAG2, PRKAR2A, PRKCI, PRKDC, PRMT6, PROK2, PROS1, PRR11, PRR16, PRRG4, PRSS12, PSAT1, PSD3, PSIP1, PSMA1, PSMB8, PSMB9, PSMC2, PSMD14, PSME4, PSMG2, PSTPIP2, PTBP2, PTBP3, PTDSS1, PTEN, PTGER2, PTGER4, PTGFRN, PTGS2, PTP4A1, PTPDC1, PTPN12, PTPN22, PTPRC, PTPRJ, PTPRK, PURA, PUS10, PXK, PYGL, PYGO1, QNG1, QRFPR, RAB11FIP1, RAB23, RAB27A, RAB27B, RAB31, RAB32, RAB3GAP2, RAD23B, RAI14, RALA, RALBP1, RALYL, RAP1A, RAP1B, RAP1GDS1, RAP2B, RARRES1, RARS2, RASA1, RASA2, RASAL2, RASGRF2, RASSF3, RASSF5, RB1CC1, RBBP6, RBBP8, RBKS, RBM26, RBM34, RBM43, RBMS1, RCBTB2, RDX, REL, RELCH, RELL1, RESF1, REST, REV3L, RFTN1, RFX3, RFX7, RFX8, RGCC, RGS2, RGS22, RHBDD1, RHEB, RHOBTB3, RHOU, RIC1, RICTOR, RIGI, RIMS2, RIPK2, RIPPLY2, RMDN2, RMND1, RNF103, RNF103-CHMP3, RNF11, RNF111, RNF115, RNF13, RNF135, RNF141, RNF145, RNF170, RNF180, RNF19A, RNF34, RNF38, RNF4, RNGTT, RNMT, RO60, ROBO1, ROCK1, ROCK2, RPAP2, RPL15, RPRD1A, RPS27L, RPS6KA2, RRAGA, RRAS2, RSBN1, RSBN1L, RSPO3, RTCA, RTN1, RTN4, RUFY3, RUNX1, RUNX1T1, RUSF1, RWDD1, RWDD2A, RWDD4, RXRA, RXYLT1, RYBP, S100A11, SACK1B, SACS, SAMD13, SAMD4A, SAMD5, SANBR, SAP30L, SAR1B, SASH1, SASS6, SAV1, SC5D, SCAF4, SCAF8, SCARB2, SCCPDH, SCLT1, SCP2, SCRN3, SDC2, SDCBP, SDCCAG8, SEC24B, SEC31A, SEC63, SELENOI, SEMA3A, SEMA3C, SEMA6A, SENP5, SERAC1, SERBP1, SESN1, SESN3, SESTD1, SETD7, SETD9, SFRP4, SFT2D2, SGCB, SGK3, SH2D4A, SH3BGRL2, SH3GLB1, SH3KBP1, SH3RF1, SHE, SHISAL2A, SHPRH, SIAH2, SIM1, SIRT1, SIX1, SKA2, SKA3, SKIDA1, SLAIN1, SLAIN2, SLC10A4, SLC11A2, SLC12A2, SLC16A1, SLC16A2, SLC19A2, SLC1A4, SLC20A2, SLC22A16, SLC22A5, SLC25A15, SLC25A24, SLC25A36, SLC25A40, SLC2A10, SLC2A13, SLC30A1, SLC30A7, SLC35A3, SLC35D1, SLC35D2, SLC35D3, SLC35E3, SLC35F1, SLC35F2, SLC35F5, SLC37A2, SLC38A1, SLC38A2, SLC40A1, SLC41A1, SLC4A4, SLC71A1, SLC7A11, SLCO3A1, SLCO4C1, SLF1, SLMAP, SLTM, SMAD3, SMAD5, SMAD7, SMAGP, SMAP1, SMC6, SMIM14, SMIM15, SMIM19, SMIM8, SMURF2, SMYD2, SNAP91, SNAPC3, SNRPF, SNTB1, SNURF, SNX13, SNX14, SNX24, SNX29, SNX3, SNX4, SNX7, SNX9, SOAT1, SOBP, SOCS4, SOD2, SOS1, SOS2, SOX4, SOX5, SP100, SP110, SP3, SP9, SPAG1, SPAG6, SPATA7, SPATS1, SPATS2L, SPEF2, SPIN4, SPOCK1, SPOPL, SPRED2, SPRTN, SPRY1, SPRY2, SPTSSB, SQLE, SQOR, SREK1, SREK1IP1, SRI, SS18, SSBP2, SSH2, SSPN, SSX2IP, ST20-MTHFS, ST3GAL1, ST3GAL4, ST3GAL6, ST7, ST8SIA6, STAC, STARD4, STAU2, STEAP2, STEAP4, STIM1, STIM2, STK3, STK39, STRADB, STT3A, STT3B, STX11, STXBP3, STXBP5L, STXBP6, SUCLG2, SUCO, SUGCT, SUPT20H, SUPT3H, SYBU, SYDE2, SYK, SYNCRIP, SYNPO2, SYT10, SYTL2, TAB2, TAF4, TAF5L, TANC1, TAP1, TAP2, TAPT1, TATDN3, TAX1BP1, TBC1D1, TBC1D20, TBC1D30, TBC1D4, TBC1D5, TBC1D9, TBC1D9B, TBCC, TBL1XR1, TBX20, TBX3, TCEANC2, TCF24, TCF4, TCTN1, TDRD10, TENT2, TET2, TFB2M, TGFBI, TGFBR1, TGFBR2, TGFBR3, TGS1, THAP4, THAP5, THOC7, THSD7A, TICAM2, TIFA, TIGD1, TIGD7, TIPARP, TLE4, TLK1, TLNRD1, TLR2, TLR5, TM2D1, TMA16, TMBIM4, TMC5, TMED5, TMED7-TICAM2, TMEM106B, TMEM117, TMEM123, TMEM126A, TMEM131L, TMEM169, TMEM243, TMEM35B, TMEM42, TMEM45A, TMEM50A, TMEM59, TMEM60, TMEM65, TMEM68, TMEM70, TMPO, TMPPE, TMTC1, TMTC2, TNFAIP8, TNFRSF10A, TNFRSF21, TOGARAM1, TOMM70, TOP2B, TOR1AIP1, TOR3A, TPD52, TPP2, TRAF1, TRAF6, TRAK2, TRANK1, TRAPPC12, TRAPPC8, TRERF1, TRIM13, TRIM24, TRIM25, TRIM33, TRIM58, TRIM59, TRIP12, TRMT13, TRPC3, TRPS1, TSC22D1, TSC22D2, TSEN15, TSPAN5, TSTD3P, TTC13, TTPA, TUBA8, TUBB6, TWIST1, TWSG1, TXNRD1, TYW5, UAP1, UBASH3B, UBE2D3, UBE2E1, UBE2E2, UBE2J1, UBE2K, UBE2N, UBE2Q2, UBN1, UBN2, UBQLN2, UBR3, UBR5, UBR7, UBXN2A, UBXN2B, UCHL5, UCK2, UCP2, UFL1, UGP2, UGT8, UNC5C, UPF3A, URB2, USF1, USP13, USP18, USP24, USP34, USP38, USP45, USP46, USP47, VANGL1, VAT1L, VCAN, VEGFC, VGLL3, VGLL4, VLDLR, VPS13B, VPS13C, VPS36, VPS37A, VPS54, VRK2, VWA8, WASF1, WASL, WBP4, WDFY1, WDFY3, WDHD1, WDR26, WDR76, WDR91, WDSUB1, WEE1, WNT11, WT1, WTAP, WWC2, WWP1, XPO5, XRN2, YAE1, YAF2, YTHDC2, YTHDF2, YTHDF3, YWHAZ, YY1AP1, ZAR1, ZBTB1, ZBTB10, ZBTB18, ZBTB2, ZBTB24, ZBTB25, ZBTB33, ZBTB35, ZBTB41, ZC3H12C, ZC3H14, ZC3H15, ZC3HAV1L, ZCCHC2, ZCCHC3, ZCRB1, ZDHHC14, ZDHHC17, ZDHHC2, ZDHHC21, ZDHHC3, ZEB2, ZFAND5, ZFHX3, ZFP30, ZFPM2, ZFY, ZFYVE9, ZHX1, ZHX2, ZIC2, ZIC5, ZKSCAN5, ZNF10, ZNF107, ZNF124, ZNF14, ZNF141, ZNF16, ZNF160, ZNF174, ZNF197, ZNF217, ZNF248, ZNF266, ZNF280D, ZNF292, ZNF30, ZNF326, ZNF354B, ZNF354C, ZNF394, ZNF398, ZNF420, ZNF429, ZNF431, ZNF432, ZNF433, ZNF44, ZNF480, ZNF496, ZNF529, ZNF544, ZNF564, ZNF592, ZNF621, ZNF623, ZNF639, ZNF644, ZNF649, ZNF669, ZNF692, ZNF695, ZNF701, ZNF703, ZNF708, ZNF709, ZNF75A, ZNF792, ZNF800, ZNF804A, ZNF823, ZNF83, ZNF878, ZNF891, ZNF92, ZNF98, ZNRF2, ZNRF3, ZSCAN32, ZSWIM6, ZYG11B, ZZZ3
Column: mmc2.xls-THP-1_-_MLL-AF9-Non-spreading_targets_gene_names_1900_unique
Caption: (Figure 1C), we identified 4,427 peaks and a gene set of 2,597 unique genes (**Table S1**)  Table S1. MLL-FP Gene Target Lists, Related to Figures 1 and 4

Paper: PMC5263239 (part 4 of 5)
